Source: Rummagene, which extracts columns of genes from supplementary tables. Genes are given as human symbols even where the study used another organism, and not in the table's order.

Genes (6): CSF2RA CSF2RB CYBB NCOR2 PPP1R12C RAG1
Column: ijms-25-00985.nxml-Table_1-crRNA_Name

Paper: PMC10816062
